Paper: PMC12490860
Gene lists read by software from the paper's tables and supplementary files (Rummagene). Names were converted to human gene symbols, whatever the organism studied; row order is not kept.

Column: elife-106814-supp8.xlsx-Table_4_Pool_IFN_I_II_gene_sets-Type_I_Interferon_Gene_Sets
Genes (68): ABCE1 ADAR BST2 EGR1 GBP2 HFE HLA-A HLA-B HLA-C HLA-E HLA-F HLA-G IFI27 IFI35 IFI6 IFIT1 IFIT2 IFIT3 IFITM1 IFITM2 IFITM3 IFNA1 IFNA10 IFNA13 IFNA14 IFNA16 IFNA17 IFNA2 IFNA21 IFNA4 IFNA5 IFNA6 IFNA7 IFNA8 IFNAR1 IFNAR2 IFNB1 IP6K2 IRF1 IRF2 IRF3 IRF4 IRF5 IRF6 IRF7 IRF8 IRF9 ISG15 ISG20 JAK1 MX1 MX2 OAS1 OAS2 OAS3 OASL PSMB8 PTPN11 PTPN6 RNASEL RSAD2 SAMHD1 SOCS1 SOCS3 STAT1 STAT2 TYK2 XAF1

Column: elife-106814-supp8.xlsx-Table_4_Pool_IFN_I_II_gene_sets-Unnamed_1
Genes (96): ABCE1 ADAR BST2 CACTIN CAV1 CDC37 CNOT7 DCST1 EGR1 FADD GBP2 HFE HLA-A HLA-B HLA-C HLA-E HLA-F HLA-G HSP90AB1 IFI27 IFI35 IFI6 IFIT1 IFIT2 IFIT3 IFITM1 IFITM2 IFITM3 IFNA1 IFNA10 IFNA13 IFNA14 IFNA16 IFNA17 IFNA2 IFNA21 IFNA4 IFNA5 IFNA6 IFNA7 IFNA8 IFNAR1 IFNAR2 IFNB1 IKBKE IP6K2 IRAK1 IRF1 IRF2 IRF3 IRF4 IRF5 IRF6 IRF7 IRF8 IRF9 ISG15 ISG20 JAK1 LSM14A MAVS METTL3 MMP12 MUL1 MX1 MX2 NLRC5 OAS1 OAS2 OAS3 OASL PIAS4 PSMB8 PTPN1 PTPN11 PTPN2 PTPN6 RIGI RNASEL RSAD2 SAMHD1 SP100 STAT1 STAT2 TBK1 TREX1 TRIM6 TTLL12 TYK2 UBE2K USP18 WNT5A XAF1 YTHDF2 YTHDF3 ZBP1

Column: elife-106814-supp8.xlsx-Table_4_Pool_IFN_I_II_gene_sets-Unnamed_2
Genes (103): ABCE1 ADAR BST2 CACTIN CAV1 CDC37 CNOT7 DCST1 EGR1 FADD GBP2 HFE HLA-A HLA-B HLA-C HLA-E HLA-F HLA-G HSP90AB1 IFI27 IFI35 IFI6 IFIT1 IFIT1B IFIT2 IFIT3 IFITM1 IFITM2 IFITM3 IFNA1 IFNA10 IFNA13 IFNA14 IFNA16 IFNA17 IFNA2 IFNA21 IFNA4 IFNA5 IFNA6 IFNA7 IFNA8 IFNAR1 IFNAR2 IFNB1 IKBKE IP6K2 IRAK1 IRF1 IRF2 IRF3 IRF4 IRF5 IRF6 IRF7 IRF8 IRF9 ISG15 ISG20 JAK1 LSM14A MAVS METTL3 MMP12 MUL1 MX1 MX2 MYD88 NLRC5 OAS1 OAS2 OAS3 OASL PIAS4 PSMB8 PTPN1 PTPN11 PTPN2 PTPN6 RIGI RNASEL RSAD2 SAMHD1 SETD2 SHFL SHMT2 SMPD1 SP100 STAT1 STAT2 TBK1 TREX1 TRIM56 TRIM6 TTLL12 TYK2 UBE2K USP18 WNT5A XAF1 YTHDF2 YTHDF3 ZBP1

Column: elife-106814-supp8.xlsx-Table_4_Pool_IFN_I_II_gene_sets-Unnamed_3
Genes (97): ADAR B2M BATF2 BST2 C1S CASP1 CASP8 CCRL2 CD47 CD74 CMPK2 CMTR1 CNP CSF1 CXCL10 CXCL11 DDX60 DHX58 EIF2AK2 ELF1 EPSTI1 GBP2 GBP4 GMPR HELZ2 HERC6 HLA-C IFI27 IFI30 IFI35 IFI44 IFI44L IFIH1 IFIT2 IFIT3 IFITM1 IFITM2 IFITM3 IL15 IL4R IL7 IRF1 IRF2 IRF7 IRF9 ISG15 ISG20 LAMP3 LAP3 LGALS3BP LPAR6 LY6E MOV10 MVB12A MX1 NCOA7 NMI NUB1 OAS1 OASL OGFR PARP12 PARP14 PARP9 PLSCR1 PNPT1 PROCR PSMA3 PSMB8 PSMB9 PSME1 PSME2 RIPK2 RNF31 RSAD2 RTP4 SAMD9 SAMD9L SELL SLC25A28 SP110 STAT2 TAP1 TDRD7 TENT5A TMEM140 TRAFD1 TRIM14 TRIM21 TRIM25 TRIM26 TRIM5 TXNIP UBA7 UBE2L6 USP18 WARS1

Column: elife-106814-supp8.xlsx-Table_4_Pool_IFN_I_II_gene_sets-Unnamed_5; elife-106814-supp8.xlsx-Table_4_Pool_IFN_I_II_gene_sets-Unnamed_6
Genes (178): ABCE1 ADAR B2M BATF2 BST2 C1S CACTIN CASP1 CASP8 CAV1 CCRL2 CD47 CD74 CDC37 CMPK2 CMTR1 CNOT7 CNP CSF1 CXCL10 CXCL11 DCST1 DDX60 DHX58 EGR1 EIF2AK2 ELF1 EPSTI1 FADD GBP2 GBP4 GMPR HELZ2 HERC6 HFE HLA-A HLA-B HLA-C HLA-E HLA-F HLA-G HSP90AB1 IFI27 IFI30 IFI35 IFI44 IFI44L IFI6 IFIH1 IFIT1 IFIT1B IFIT2 IFIT3 IFITM1 IFITM2 IFITM3 IFNA1 IFNA10 IFNA13 IFNA14 IFNA16 IFNA17 IFNA2 IFNA21 IFNA4 IFNA5 IFNA6 IFNA7 IFNA8 IFNAR1 IFNAR2 IFNB1 IKBKE IL15 IL4R IL7 IP6K2 IRAK1 IRF1 IRF2 IRF3 IRF4 IRF5 IRF6 IRF7 IRF8 IRF9 ISG15 ISG20 JAK1 LAMP3 LAP3 LGALS3BP LPAR6 LSM14A LY6E MAVS METTL3 MMP12 MOV10 MUL1 MVB12A MX1 MX2 MYD88 NCOA7 NLRC5 NMI NUB1 OAS1 OAS2 OAS3 OASL OGFR PARP12 PARP14 PARP9 PIAS4 PLSCR1 PNPT1 PROCR PSMA3 PSMB8 PSMB9 PSME1 PSME2 PTPN1 PTPN11 PTPN2 PTPN6 RIGI RIPK2 RNASEL RNF31 RSAD2 RTP4 SAMD9 SAMD9L SAMHD1 SELL SETD2 SHFL SHMT2 SLC25A28 SMPD1 SOCS1 SOCS3 SP100 SP110 STAT1 STAT2 TAP1 TBK1 TDRD7 TENT5A TMEM140 TRAFD1 TREX1 TRIM14 TRIM21 TRIM25 TRIM26 TRIM5 TRIM56 TRIM6 TTLL12 TXNIP TYK2 UBA7 UBE2K UBE2L6 USP18 WARS1 WNT5A XAF1 YTHDF2 YTHDF3 ZBP1

Column: elife-106814-supp8.xlsx-Table_4_Pool_IFN_I_II_gene_sets-Type_II_Interferon_Gene_Sets
Genes (87): B2M CAMK2A CAMK2B CAMK2D CAMK2G CD44 CIITA FCGR1A GBP1 GBP2 GBP3 GBP4 GBP5 GBP6 GBP7 HFE HLA-A HLA-B HLA-C HLA-DPA1 HLA-DPB1 HLA-DQA1 HLA-DQA2 HLA-DQB1 HLA-DQB2 HLA-DRA HLA-DRB1 HLA-DRB3 HLA-DRB4 HLA-DRB5 HLA-E HLA-F HLA-G ICAM1 IFI30 IFNG IFNGR1 IFNGR2 IRF1 IRF2 IRF3 IRF4 IRF5 IRF6 IRF7 IRF8 IRF9 JAK1 JAK2 MID1 MT2A NCAM1 OAS1 OAS2 OAS3 OASL PML PRKCD PTAFR PTPN6 SOCS1 SOCS3 SP100 STAT1 TRIM10 TRIM14 TRIM17 TRIM2 TRIM21 TRIM22 TRIM25 TRIM26 TRIM29 TRIM3 TRIM31 TRIM34 TRIM35 TRIM38 TRIM45 TRIM46 TRIM48 TRIM5 TRIM6 TRIM62 TRIM68 TRIM8 VCAM1

Column: elife-106814-supp8.xlsx-Table_4_Pool_IFN_I_II_gene_sets-Unnamed_9
Genes (233): ACOD1 ACTG1 ACTR2 ACTR3 ADAMTS13 AIF1 AQP4 ARG1 ARG2 ASL ASS1 B2M BST2 CALCOCO2 CAMK2A CAMK2B CAMK2D CAMK2G CAPG CASP1 CCL1 CCL11 CCL13 CCL14 CCL15 CCL16 CCL17 CCL18 CCL19 CCL2 CCL20 CCL21 CCL22 CCL23 CCL24 CCL25 CCL26 CCL3 CCL3L1 CCL3L3 CCL4 CCL4L1 CCL4L2 CCL5 CCL7 CCL8 CD40 CD44 CD47 CD58 CD74 CD86 CDC37 CDC42 CDC42EP2 CDC42EP4 CFH CFHR3 CFHR4 CIITA CITED1 CLDN1 CRIPTO CRIPTO3 CX3CL1 CXCL16 CYP11B1 CYP11B2 CYP27B1 DAPK1 DAPK3 DNAJA3 EDN1 EPRS1 EVL FAS FASLG FCGR1A FLNB GAPDH GBP1 GBP2 GBP3 GBP4 GBP5 GBP6 GBP7 GCH1 GSN HCK HFE HLA-A HLA-B HLA-C HLA-DPA1 HLA-DPB1 HLA-DQA1 HLA-DQA2 HLA-DQB1 HLA-DQB2 HLA-DRA HLA-DRB1 HLA-DRB3 HLA-DRB4 HLA-DRB5 HLA-E HLA-F HLA-G HMGB1 HPX HSP90AB1 ICAM1 IFI30 IFITM1 IFITM2 IFITM3 IFNG IFNGR1 IFNGR2 IL12B IL12RB1 IL18 IL23R IRF1 IRF2 IRF3 IRF4 IRF5 IRF6 IRF7 IRF8 IRF9 IRGM JAK1 JAK2 KIF16B KIF5B KYNU LGALS9 LGALS9B LGALS9C MED1 MEFV MID1 MRC1 MT2A MYC MYO18A MYO1C NCAM1 NLRC5 NMI NOD2 NOS2 NR1H2 NR1H3 NUB1 OAS1 OAS2 OAS3 OASL OTOP1 PARP14 PARP9 PDE12 PECAM1 PIAS1 PML PPARG PRKCD PTAFR PTPN2 RAB11FIP5 RAB12 RAB20 RAB43 RAB7B RIGI RPL13A RPS6KB1 SEC61A1 SERPINA3 SHFL SIRPA SIRPB1 SIRPG SLC11A1 SLC26A6 SLC30A8 SNCA SOCS1 SOCS3 SP100 STAR STAT1 STX11 STX4 STX8 STXBP1 STXBP2 STXBP3 STXBP4 SUMO1 SUPT5H SYNCRIP TLR2 TLR3 TLR4 TP53 TRIM21 TRIM22 TRIM25 TRIM26 TRIM31 TRIM34 TRIM38 TRIM5 TRIM62 TRIM68 TRIM8 TXK UBD VAMP3 VAMP4 VAMP8 VCAM1 VIM VPS26B WAS WNT5A XCL1 XCL2 ZYX

Column: elife-106814-supp8.xlsx-Table_4_Pool_IFN_I_II_gene_sets-Unnamed_10
Genes (196): AAAS ADAR ARIH1 B2M BST2 CAMK2A CAMK2B CAMK2D CAMK2G CD44 CIITA EGR1 EIF2AK2 EIF4A1 EIF4A2 EIF4A3 EIF4E EIF4E2 EIF4E3 EIF4G1 EIF4G2 EIF4G3 FCGR1A FLNB GBP1 GBP2 GBP3 GBP4 GBP5 GBP6 GBP7 HERC5 HFE HLA-A HLA-B HLA-C HLA-DPA1 HLA-DPB1 HLA-DQA1 HLA-DQA2 HLA-DQB1 HLA-DQB2 HLA-DRA HLA-DRB1 HLA-DRB3 HLA-DRB4 HLA-DRB5 HLA-E HLA-F HLA-G ICAM1 IFI27 IFI30 IFI35 IFI6 IFIT1 IFIT2 IFIT3 IFITM1 IFITM2 IFITM3 IFNA1 IFNA10 IFNA13 IFNA14 IFNA16 IFNA17 IFNA2 IFNA21 IFNA4 IFNA5 IFNA6 IFNA7 IFNA8 IFNAR1 IFNAR2 IFNB1 IFNG IFNGR1 IFNGR2 IP6K2 IRF1 IRF2 IRF3 IRF4 IRF5 IRF6 IRF7 IRF8 IRF9 ISG15 ISG20 JAK1 JAK2 KPNA1 KPNA2 KPNA3 KPNA4 KPNA5 KPNA7 KPNB1 MAPK3 MID1 MT2A MX1 MX2 NCAM1 NDC1 NEDD4 NUP107 NUP133 NUP153 NUP155 NUP160 NUP188 NUP205 NUP210 NUP214 NUP35 NUP37 NUP42 NUP43 NUP50 NUP54 NUP58 NUP62 NUP85 NUP88 NUP93 NUP98 OAS1 OAS2 OAS3 OASL PIAS1 PIN1 PLCG1 PML POM121 POM121C PPM1B PRKCD PSMB8 PTAFR PTPN1 PTPN11 PTPN2 PTPN6 RAE1 RANBP2 RIGI RNASEL RPS27A RSAD2 SAMHD1 SEH1L SOCS1 SOCS3 SP100 STAT1 STAT2 SUMO1 TPR TRIM10 TRIM14 TRIM17 TRIM2 TRIM21 TRIM22 TRIM25 TRIM26 TRIM29 TRIM3 TRIM31 TRIM34 TRIM35 TRIM38 TRIM45 TRIM46 TRIM48 TRIM5 TRIM6 TRIM62 TRIM68 TRIM8 TYK2 UBA52 UBA7 UBB UBC UBE2E1 UBE2L6 UBE2N USP18 VCAM1 XAF1

Column: elife-106814-supp8.xlsx-Table_4_Pool_IFN_I_II_gene_sets-Unnamed_11
Genes (200): ADAR APOL6 ARID5B ARL4A AUTS2 B2M BANK1 BATF2 BPGM BST2 BTG1 C1R C1S CASP1 CASP3 CASP4 CASP7 CASP8 CCL2 CCL5 CCL7 CD274 CD38 CD40 CD69 CD74 CD86 CDKN1A CFB CFH CIITA CMKLR1 CMPK2 CMTR1 CSF2RB CXCL10 CXCL11 CXCL9 DDX60 DHX58 EIF2AK2 EIF4E3 EPSTI1 FAS FCGR1A FGL2 FPR1 GBP4 GBP6 GCH1 GPR18 GZMA HELZ2 HERC6 HIF1A HLA-A HLA-B HLA-DMA HLA-DQA1 HLA-DRB1 HLA-G ICAM1 IDO1 IFI27 IFI30 IFI35 IFI44 IFI44L IFIH1 IFIT1 IFIT2 IFIT3 IFITM2 IFITM3 IFNAR2 IL10RA IL15 IL15RA IL18BP IL2RB IL4R IL6 IL7 IRF1 IRF2 IRF4 IRF5 IRF7 IRF8 IRF9 ISG15 ISG20 ISOC1 ITGB7 JAK2 KLRK1 LAP3 LATS2 LCP2 LGALS3BP LY6E LYSMD2 MARCHF1 MT2A MTHFD2 MVP MX1 MX2 MYD88 NAMPT NCOA3 NFKB1 NFKBIA NLRC5 NMI NOD1 NUP93 OAS2 OAS3 OASL OGFR P2RY14 PARP12 PARP14 PDE4B PELI1 PFKP PIM1 PLA2G4A PLSCR1 PML PNP PNPT1 PSMA2 PSMA3 PSMB10 PSMB2 PSMB8 PSMB9 PSME1 PSME2 PTGS2 PTPN1 PTPN2 PTPN6 RAPGEF6 RBCK1 RIGI RIPK1 RIPK2 RNF213 RNF31 RSAD2 RTP4 SAMD9L SAMHD1 SECTM1 SELP SERPING1 SLAMF7 SLC25A28 SOCS1 SOCS3 SOD2 SP110 SPPL2A SRI SSPN ST3GAL5 ST8SIA4 STAT1 STAT2 STAT3 STAT4 TAP1 TAPBP TDRD7 TMT1B TNFAIP2 TNFAIP3 TNFAIP6 TNFSF10 TOR1B TRAFD1 TRIM14 TRIM21 TRIM25 TRIM26 TXNIP UBE2L6 UPP1 USP18 VAMP5 VAMP8 VCAM1 WARS1 XAF1 XCL1 ZBP1 ZNFX1

Column: elife-106814-supp8.xlsx-Table_4_Pool_IFN_I_II_gene_sets-Unnamed_13; elife-106814-supp8.xlsx-Table_4_Pool_IFN_I_II_gene_sets-Unnamed_14
Genes (469): AAAS ACOD1 ACTG1 ACTR2 ACTR3 ADAMTS13 ADAR AIF1 APOL6 AQP4 ARG1 ARG2 ARID5B ARIH1 ARL4A ASL ASS1 AUTS2 B2M BANK1 BATF2 BPGM BST2 BTG1 C1R C1S CALCOCO2 CAMK2A CAMK2B CAMK2D CAMK2G CAPG CASP1 CASP3 CASP4 CASP7 CASP8 CCL1 CCL11 CCL13 CCL14 CCL15 CCL16 CCL17 CCL18 CCL19 CCL2 CCL20 CCL21 CCL22 CCL23 CCL24 CCL25 CCL26 CCL3 CCL3L1 CCL3L3 CCL4 CCL4L1 CCL4L2 CCL5 CCL7 CCL8 CD274 CD38 CD40 CD44 CD47 CD58 CD69 CD74 CD86 CDC37 CDC42 CDC42EP2 CDC42EP4 CDKN1A CFB CFH CFHR3 CFHR4 CIITA CITED1 CLDN1 CMKLR1 CMPK2 CMTR1 CRIPTO CRIPTO3 CSF2RB CX3CL1 CXCL10 CXCL11 CXCL16 CXCL9 CYP11B1 CYP11B2 CYP27B1 DAPK1 DAPK3 DDX60 DHX58 DNAJA3 EDN1 EGR1 EIF2AK2 EIF4A1 EIF4A2 EIF4A3 EIF4E EIF4E2 EIF4E3 EIF4G1 EIF4G2 EIF4G3 EPRS1 EPSTI1 EVL FAS FASLG FCGR1A FGL2 FLNB FPR1 GAPDH GBP1 GBP2 GBP3 GBP4 GBP5 GBP6 GBP7 GCH1 GPR18 GSN GZMA HCK HELZ2 HERC5 HERC6 HFE HIF1A HLA-A HLA-B HLA-C HLA-DMA HLA-DPA1 HLA-DPB1 HLA-DQA1 HLA-DQA2 HLA-DQB1 HLA-DQB2 HLA-DRA HLA-DRB1 HLA-DRB3 HLA-DRB4 HLA-DRB5 HLA-E HLA-F HLA-G HMGB1 HPX HSP90AB1 ICAM1 IDO1 IFI27 IFI30 IFI35 IFI44 IFI44L IFI6 IFIH1 IFIT1 IFIT2 IFIT3 IFITM1 IFITM2 IFITM3 IFNA1 IFNA10 IFNA13 IFNA14 IFNA16 IFNA17 IFNA2 IFNA21 IFNA4 IFNA5 IFNA6 IFNA7 IFNA8 IFNAR1 IFNAR2 IFNB1 IFNG IFNGR1 IFNGR2 IL10RA IL12B IL12RB1 IL15 IL15RA IL18 IL18BP IL23R IL2RB IL4R IL6 IL7 IP6K2 IRF1 IRF2 IRF3 IRF4 IRF5 IRF6 IRF7 IRF8 IRF9 IRGM ISG15 ISG20 ISOC1 ITGB7 JAK1 JAK2 KIF16B KIF5B KLRK1 KPNA1 KPNA2 KPNA3 KPNA4 KPNA5 KPNA7 KPNB1 KYNU LAP3 LATS2 LCP2 LGALS3BP LGALS9 LGALS9B LGALS9C LY6E LYSMD2 MAPK3 MARCHF1 MED1 MEFV MID1 MRC1 MT2A MTHFD2 MVP MX1 MX2 MYC MYD88 MYO18A MYO1C NAMPT NCAM1 NCOA3 NDC1 NEDD4 NFKB1 NFKBIA NLRC5 NMI NOD1 NOD2 NOS2 NR1H2 NR1H3 NUB1 NUP107 NUP133 NUP153 NUP155 NUP160 NUP188 NUP205 NUP210 NUP214 NUP35 NUP37 NUP42 NUP43 NUP50 NUP54 NUP58 NUP62 NUP85 NUP88 NUP93 NUP98 OAS1 OAS2 OAS3 OASL OGFR OTOP1 P2RY14 PARP12 PARP14 PARP9 PDE12 PDE4B PECAM1 PELI1 PFKP PIAS1 PIM1 PIN1 PLA2G4A PLCG1 PLSCR1 PML PNP PNPT1 POM121 POM121C PPARG PPM1B PRKCD PSMA2 PSMA3 PSMB10 PSMB2 PSMB8 PSMB9 PSME1 PSME2 PTAFR PTGS2 PTPN1 PTPN11 PTPN2 PTPN6 RAB11FIP5 RAB12 RAB20 RAB43 RAB7B RAE1 RANBP2 RAPGEF6 RBCK1 RIGI RIPK1 RIPK2 RNASEL RNF213 RNF31 RPL13A RPS27A RPS6KB1 RSAD2 RTP4 SAMD9L SAMHD1 SEC61A1 SECTM1 SEH1L SELP SERPINA3 SERPING1 SHFL SIRPA SIRPB1 SIRPG SLAMF7 SLC11A1 SLC25A28 SLC26A6 SLC30A8 SNCA SOCS1 SOCS3 SOD2 SP100 SP110 SPPL2A SRI SSPN ST3GAL5 ST8SIA4 STAR STAT1 STAT2 STAT3 STAT4 STX11 STX4 STX8 STXBP1 STXBP2 STXBP3 STXBP4 SUMO1 SUPT5H SYNCRIP TAP1 TAPBP TDRD7 TLR2 TLR3 TLR4 TMT1B TNFAIP2 TNFAIP3 TNFAIP6 TNFSF10 TOR1B TP53 TPR TRAFD1 TRIM10 TRIM14 TRIM17 TRIM2 TRIM21 TRIM22 TRIM25 TRIM26 TRIM29 TRIM3 TRIM31 TRIM34 TRIM35 TRIM38 TRIM45 TRIM46 TRIM48 TRIM5 TRIM6 TRIM62 TRIM68 TRIM8 TXK TXNIP TYK2 UBA52 UBA7 UBB UBC UBD UBE2E1 UBE2L6 UBE2N UPP1 USP18 VAMP3 VAMP4 VAMP5 VAMP8 VCAM1 VIM VPS26B WARS1 WAS WNT5A XAF1 XCL1 XCL2 ZBP1 ZNFX1 ZYX

Column: elife-106814-supp8.xlsx-Table_4_Pool_IFN_I_II_gene_sets-Unnamed_16; elife-106814-supp8.xlsx-Table_4_Pool_IFN_I_II_gene_sets-Unnamed_17; elife-106814-supp8.xlsx-Table_4_Pool_IFN_I_II_gene_sets-Unnamed_21
Genes (509): AAAS ABCE1 ACOD1 ACTG1 ACTR2 ACTR3 ADAMTS13 ADAR AIF1 APOL6 AQP4 ARG1 ARG2 ARID5B ARIH1 ARL4A ASL ASS1 AUTS2 B2M BANK1 BATF2 BPGM BST2 BTG1 C1R C1S CACTIN CALCOCO2 CAMK2A CAMK2B CAMK2D CAMK2G CAPG CASP1 CASP3 CASP4 CASP7 CASP8 CAV1 CCL1 CCL11 CCL13 CCL14 CCL15 CCL16 CCL17 CCL18 CCL19 CCL2 CCL20 CCL21 CCL22 CCL23 CCL24 CCL25 CCL26 CCL3 CCL3L1 CCL3L3 CCL4 CCL4L1 CCL4L2 CCL5 CCL7 CCL8 CCRL2 CD274 CD38 CD40 CD44 CD47 CD58 CD69 CD74 CD86 CDC37 CDC42 CDC42EP2 CDC42EP4 CDKN1A CFB CFH CFHR3 CFHR4 CIITA CITED1 CLDN1 CMKLR1 CMPK2 CMTR1 CNOT7 CNP CRIPTO CRIPTO3 CSF1 CSF2RB CX3CL1 CXCL10 CXCL11 CXCL16 CXCL9 CYP11B1 CYP11B2 CYP27B1 DAPK1 DAPK3 DCST1 DDX60 DHX58 DNAJA3 EDN1 EGR1 EIF2AK2 EIF4A1 EIF4A2 EIF4A3 EIF4E EIF4E2 EIF4E3 EIF4G1 EIF4G2 EIF4G3 ELF1 EPRS1 EPSTI1 EVL FADD FAS FASLG FCGR1A FGL2 FLNB FPR1 GAPDH GBP1 GBP2 GBP3 GBP4 GBP5 GBP6 GBP7 GCH1 GMPR GPR18 GSN GZMA HCK HELZ2 HERC5 HERC6 HFE HIF1A HLA-A HLA-B HLA-C HLA-DMA HLA-DPA1 HLA-DPB1 HLA-DQA1 HLA-DQA2 HLA-DQB1 HLA-DQB2 HLA-DRA HLA-DRB1 HLA-DRB3 HLA-DRB4 HLA-DRB5 HLA-E HLA-F HLA-G HMGB1 HPX HSP90AB1 ICAM1 IDO1 IFI27 IFI30 IFI35 IFI44 IFI44L IFI6 IFIH1 IFIT1 IFIT1B IFIT2 IFIT3 IFITM1 IFITM2 IFITM3 IFNA1 IFNA10 IFNA13 IFNA14 IFNA16 IFNA17 IFNA2 IFNA21 IFNA4 IFNA5 IFNA6 IFNA7 IFNA8 IFNAR1 IFNAR2 IFNB1 IFNG IFNGR1 IFNGR2 IKBKE IL10RA IL12B IL12RB1 IL15 IL15RA IL18 IL18BP IL23R IL2RB IL4R IL6 IL7 IP6K2 IRAK1 IRF1 IRF2 IRF3 IRF4 IRF5 IRF6 IRF7 IRF8 IRF9 IRGM ISG15 ISG20 ISOC1 ITGB7 JAK1 JAK2 KIF16B KIF5B KLRK1 KPNA1 KPNA2 KPNA3 KPNA4 KPNA5 KPNA7 KPNB1 KYNU LAMP3 LAP3 LATS2 LCP2 LGALS3BP LGALS9 LGALS9B LGALS9C LPAR6 LSM14A LY6E LYSMD2 MAPK3 MARCHF1 MAVS MED1 MEFV METTL3 MID1 MMP12 MOV10 MRC1 MT2A MTHFD2 MUL1 MVB12A MVP MX1 MX2 MYC MYD88 MYO18A MYO1C NAMPT NCAM1 NCOA3 NCOA7 NDC1 NEDD4 NFKB1 NFKBIA NLRC5 NMI NOD1 NOD2 NOS2 NR1H2 NR1H3 NUB1 NUP107 NUP133 NUP153 NUP155 NUP160 NUP188 NUP205 NUP210 NUP214 NUP35 NUP37 NUP42 NUP43 NUP50 NUP54 NUP58 NUP62 NUP85 NUP88 NUP93 NUP98 OAS1 OAS2 OAS3 OASL OGFR OTOP1 P2RY14 PARP12 PARP14 PARP9 PDE12 PDE4B PECAM1 PELI1 PFKP PIAS1 PIAS4 PIM1 PIN1 PLA2G4A PLCG1 PLSCR1 PML PNP PNPT1 POM121 POM121C PPARG PPM1B PRKCD PROCR PSMA2 PSMA3 PSMB10 PSMB2 PSMB8 PSMB9 PSME1 PSME2 PTAFR PTGS2 PTPN1 PTPN11 PTPN2 PTPN6 RAB11FIP5 RAB12 RAB20 RAB43 RAB7B RAE1 RANBP2 RAPGEF6 RBCK1 RIGI RIPK1 RIPK2 RNASEL RNF213 RNF31 RPL13A RPS27A RPS6KB1 RSAD2 RTP4 SAMD9 SAMD9L SAMHD1 SEC61A1 SECTM1 SEH1L SELL SELP SERPINA3 SERPING1 SETD2 SHFL SHMT2 SIRPA SIRPB1 SIRPG SLAMF7 SLC11A1 SLC25A28 SLC26A6 SLC30A8 SMPD1 SNCA SOCS1 SOCS3 SOD2 SP100 SP110 SPPL2A SRI SSPN ST3GAL5 ST8SIA4 STAR STAT1 STAT2 STAT3 STAT4 STX11 STX4 STX8 STXBP1 STXBP2 STXBP3 STXBP4 SUMO1 SUPT5H SYNCRIP TAP1 TAPBP TBK1 TDRD7 TENT5A TLR2 TLR3 TLR4 TMEM140 TMT1B TNFAIP2 TNFAIP3 TNFAIP6 TNFSF10 TOR1B TP53 TPR TRAFD1 TREX1 TRIM10 TRIM14 TRIM17 TRIM2 TRIM21 TRIM22 TRIM25 TRIM26 TRIM29 TRIM3 TRIM31 TRIM34 TRIM35 TRIM38 TRIM45 TRIM46 TRIM48 TRIM5 TRIM56 TRIM6 TRIM62 TRIM68 TRIM8 TTLL12 TXK TXNIP TYK2 UBA52 UBA7 UBB UBC UBD UBE2E1 UBE2K UBE2L6 UBE2N UPP1 USP18 VAMP3 VAMP4 VAMP5 VAMP8 VCAM1 VIM VPS26B WARS1 WAS WNT5A XAF1 XCL1 XCL2 YTHDF2 YTHDF3 ZBP1 ZNFX1 ZYX

Column: elife-106814-supp8.xlsx-Table_4_Pool_IFN_I_II_gene_sets-Unnamed_23
Genes (432): AAAS ABCE1 ACOD1 ACTG1 ACTR2 ACTR3 ADAMTS13 ADAR AIF1 APOL6 AQP4 ARG1 ARG2 ARID5B ARIH1 ARL4A ASL ASS1 AUTS2 B2M BANK1 BATF2 BPGM BST2 BTG1 CACTIN CALCOCO2 CAMK2A CAMK2B CAMK2D CAMK2G CAPG CASP1 CASP3 CASP4 CASP7 CASP8 CAV1 CCL1 CCL11 CCL17 CCL19 CCL2 CCL20 CCL22 CCL24 CCL25 CCL26 CCL3 CCL4 CCL5 CCL7 CCL8 CCRL2 CD274 CD38 CD40 CD44 CD47 CD69 CD74 CD86 CDC37 CDC42 CDC42EP2 CDC42EP4 CDKN1A CFB CFH CFHR4 CIITA CITED1 CLDN1 CMKLR1 CMPK2 CMTR1 CNOT7 CNP CRIPTO CSF1 CSF2RB CX3CL1 CXCL10 CXCL11 CXCL16 CXCL9 CYP11B1 CYP11B2 CYP27B1 DAPK1 DAPK3 DCST1 DDX60 DHX58 DNAJA3 EDN1 EGR1 EIF2AK2 EIF4A1 EIF4A2 EIF4A3 EIF4E EIF4E2 EIF4E3 EIF4G1 EIF4G2 EIF4G3 ELF1 EPSTI1 EVL FADD FAS FGL2 FLNB FPR1 GAPDH GBP2 GBP3 GBP5 GBP6 GBP7 GCH1 GMPR GPR18 GSN GZMA HCK HELZ2 HERC6 HIF1A HMGB1 HPX HSP90AB1 ICAM1 IDO1 IFI27 IFI30 IFI35 IFI44 IFI44L IFIH1 IFIT1 IFIT2 IFIT3 IFITM1 IFITM2 IFITM3 IFNA1 IFNA13 IFNA2 IFNA4 IFNA6 IFNAR1 IFNAR2 IFNB1 IFNG IFNGR1 IFNGR2 IKBKE IL10RA IL12B IL12RB1 IL15 IL15RA IL18 IL18BP IL23R IL2RB IL6 IL7 IP6K2 IRAK1 IRF1 IRF2 IRF3 IRF4 IRF5 IRF6 IRF7 IRF8 IRF9 ISG15 ISG20 ISOC1 ITGB7 JAK1 JAK2 KIF16B KIF5B KLRK1 KPNA1 KPNA2 KPNA3 KPNA4 KPNA7 KPNB1 KYNU LAMP3 LAP3 LATS2 LCP2 LGALS3BP LGALS9 LPAR6 LSM14A LY6E LYSMD2 MAPK3 MARCHF1 MAVS MED1 MEFV METTL3 MID1 MMP12 MOV10 MRC1 MTHFD2 MUL1 MVB12A MVP MX1 MX2 MYC MYD88 MYO18A MYO1C NAMPT NCAM1 NCOA3 NCOA7 NDC1 NEDD4 NFKB1 NFKBIA NLRC5 NMI NOD1 NOD2 NOS2 NR1H2 NR1H3 NUB1 NUP107 NUP133 NUP153 NUP155 NUP160 NUP188 NUP205 NUP210 NUP214 NUP35 NUP37 NUP43 NUP50 NUP54 NUP62 NUP85 NUP88 NUP93 NUP98 OAS2 OAS3 OGFR OTOP1 P2RY14 PARP12 PARP14 PARP9 PDE12 PDE4B PECAM1 PELI1 PFKP PIAS1 PIAS4 PIM1 PIN1 PLA2G4A PLCG1 PLSCR1 PML PNP PNPT1 POM121 PPARG PPM1B PRKCD PROCR PSMA2 PSMA3 PSMB10 PSMB2 PSMB8 PSMB9 PSME1 PSME2 PTAFR PTGS2 PTPN1 PTPN11 PTPN2 PTPN6 RAB11FIP5 RAB12 RAB20 RAB43 RAB7B RAE1 RANBP2 RAPGEF6 RBCK1 RIGI RIPK1 RIPK2 RNASEL RNF213 RNF31 RPL13A RPS27A RPS6KB1 RSAD2 RTP4 SAMD9L SAMHD1 SEC61A1 SEH1L SELL SELP SERPING1 SETD2 SHFL SHMT2 SIRPA SLAMF7 SLC11A1 SLC25A28 SLC26A6 SLC30A8 SMPD1 SNCA SOCS1 SOCS3 SOD2 SP100 SP110 SPPL2A SRI SSPN ST3GAL5 ST8SIA4 STAR STAT1 STAT2 STAT3 STAT4 STX11 STX8 STXBP1 STXBP2 STXBP3 STXBP4 SUMO1 SYNCRIP TAP1 TAPBP TBK1 TDRD7 TENT5A TLR2 TLR3 TLR4 TMEM140 TMT1B TNFAIP2 TNFAIP3 TNFAIP6 TNFSF10 TOR1B TPR TRAFD1 TREX1 TRIM10 TRIM14 TRIM2 TRIM21 TRIM25 TRIM26 TRIM29 TRIM3 TRIM31 TRIM35 TRIM38 TRIM45 TRIM46 TRIM56 TRIM6 TRIM62 TRIM68 TRIM8 TTLL12 TXK TXNIP TYK2 UBA52 UBA7 UBB UBC UBD UBE2E1 UBE2K UBE2L6 UBE2N UPP1 USP18 VAMP3 VAMP4 VAMP5 VAMP8 VCAM1 VIM VPS26B WAS WNT5A XAF1 XCL1 YTHDF2 YTHDF3 ZBP1 ZNFX1 ZYX

Column: elife-106814-supp9.xlsx-SupplTable_9_myc_up_genes_diffe-Upregulated_Myc_pathway_genes_differentially_expressed_in_peripheral_blood_cells_of_human_TB_patients
Genes (77): AIMP2 ALDH1B1 ALG3 ANAPC1 ANGEL1 ARHGAP8 ATIC BCS1L BEND3 CDK4 DDX10 DDX18 DHODH DKC1 DNAJC5 DUSP2 EIF2AK1 EXOSC5 FARSA FARSB FLAD1 GEMIN5 GNL3 HK2 HOOK2 HSPA1A HSPA6 HSPD1 IMP4 IPO4 KCNA5 KIF2A KRAS MCOLN2 METTL1 MRTO4 MYBBP1A MYC NAXE NOL6 NOLC1 NOP16 NOP2 NOP56 NPM1 NSUN5 NUCLEOLIN NUFIP1 PA2G4 PAICS PCOLCE2 PES1 PFKM PHB1 PMM2 PNPT1 PTRH2 RABEPK RCL1 RPP40 RRP9 SFXN4 SLC12A8 SLC19A1 SLC29A2 SLC6A15 SLC6A8 SORD SPINK5 SPPL2B SRM SRMS TMEM97 TWNK UTP14A UTP20 UTP4
